Gene lists read by software from the paper's tables and supplementary files (Rummagene). Names were converted to human gene symbols, whatever the organism studied; row order is not kept.

Genes (5): CD274 CD8A CR2 FCER2 MME
Column: fimmu-16-1732056.nxml-Table_1-Detection

Paper: PMC12894310
